Gene lists read by software from the paper's tables and supplementary files (Rummagene). Names were converted to human gene symbols, whatever the organism studied; row order is not kept.

Genes (22): TRIM5, MBL2, CCL3, PPIA, CX3CR1, APOBEC3G, CCL5, IRF1, ABCB1, CCL2, CD4, CXCL12, ACKR1, CCL11, CCL4, DEFB1, CCR5, PTPRC, IL10, IL18, CCL7, CD209
Column: v1.xml-Table_1-Gene

Paper: PMC3150594
